Gene lists read by software from the paper's tables and supplementary files (Rummagene). Names were converted to human gene symbols, whatever the organism studied; row order is not kept.

Genes (9): IL10, IL6, IL7, IL3, IL4, IL5, IL2, IL9, IL1B
Column: metabolites-14-00153.nxml-Table_1-ILs

Paper: PMC10972081
